Paper: PMC12047826 (part 1 of 3)
Gene lists read by software from the paper's tables and supplementary files (Rummagene). Names were converted to human gene symbols, whatever the organism studied; row order is not kept.

Column: pone.0319575.s001.xlsx-BLN-Gene_name
Genes (275): ABCC8, ACTA2, ACTG2, ADAR, ADGRV1, ADIRF, ADRA1B, ADRA2B, ADRB3, AGTR1, AHNAK2, ANGPT2, ANGPTL1, ANKRD22, ANO4, ANXA8L1, APOA1, AQP9, ARMH4, ASGR2, ASPN, ASTN2, ATP10A, ATP1A2, ATP2C2, BATF2, BGN, BPI, BTC, C1QTNF1, C2, C6, CABCOCO1, CACNA1G, CALML5, CAPN8, CAPS2, CCDC8, CCL1, CCL8, CCN2, CCN3, CCR10, CD109, CDH10, CDH13, CDKN1C, CERCAM, CHI3L1, CHP2, CLDN11, CLEC10A, CLEC6A, CMPK2, CNN1, CNTN1, COL1A1, COL1A2, COL3A1, COL4A1, COL4A2, COL5A1, COL5A3, COL8A1, COL9A2, COX4I2, CPE, CPQ, CRISPLD1, CSPG4, CUX2, CXCL11, CXCR2, CYP24A1, DES, DHX58, DMPK, DPT, DTNA, DTX3L, EDIL3, EGFLAM, EIF2AK2, ELN, ELOVL7, EPCAM, EPDR1, EPHA1, EPHA3, EPSTI1, FABP4, FAM131B, FAM180B, FBLN1, FBLN5, FBLN7, FBXL22, FEZ1, FGF23, FHL1, FHOD3, FLNC, FMOD, FREM1, FRMD3, FXYD1, GASK1A, GBP2, GEM, GPC3, GRIK3, GRM3, GZMA, GZMB, H2AC6, HERC5, HERC6, HEY2, HIF3A, HK3, HMCN1, HSPB6, HTRA3, IDO1, IFI44, IFI44L, IFI6, IFIH1, IFIT1, IFIT2, IFIT3, IFIT5, IFITM1, IGFBP2, IGFBP5, IL1RN, IL27, IL3RA, IL4I1, IL6, INHBA, IRF7, ISG15, ISG20, ISLR, ITGA7, ITGB5, ITGBL1, ITIH5, KCNAB1, KCNH2, KCNMB1, KCNQ4, KEL, KLHL13, KLHL23, LAMA2, LDB3, LEPR, LGR5, LMOD1, LOX, LOXL1, LRRN3, LTB4R, LTBP4, LUM, LVRN, LY6E, MAMDC2, ME1, METTL24, MFAP2, MFAP4, MFAP5, MGP, MMP2, MMP9, MPZ, MT-ND5, MT1A, MT3, MUSTN1, MX1, MX2, MYBPC3, MYCN, MYH11, MYOCD, MYRF, NAIP, NDRG4, NEXN, NFE2, NIPAL2, NLRC4, NOX4, NPTXR, NTN4, NUPR1, OAS2, OLR1, P4HA3, PARP10, PDGFRL, PGA5, PI15, PI16, PLA2G5, PLAC9, PLD5, PLN, PMP22, PODN, PRSS2, PRSS35, PTGIS, PTN, PTPRO, PTPRQ, RAB38, RASL12, REEP1, REP15, RGS4, RHBDL1, RIGI, RNASE1, RNF207, RRAD, RSAD2, RTP4, SAMD9, SCN11A, SCN4B, SEC16B, SEMA5B, SERPINF1, SERTAD4, SFRP2, SFRP4, SH3BGR, SLC13A3, SLC13A5, SLC2A4, SMIM10, SORBS1, SPARC, STAC, STYK1, SUSD2, SYNC, SYNDIG1L, TAGLN, TCN1, TDRD9, TLCD2, TM6SF2, TMOD1, TNFSF15, TPPP3, TRHDE, TRIM10, TRPC4, TTR, UBA7, VIP, WFDC1, WNT10B, WNT4, XAF1, YPEL1, ZBP1, ZNFX1, ZP2

Column: pone.0319575.s001.xlsx-MLN-gene_symbol
Genes (57): AGRN, AMBN, ASGR2, BATF2, C2, C6, CCL8, CCR10, CD1E, CHODL, CLEC10A, CMPK2, CXCL11, DHX58, EIF2AK2, EPHA1, FREM1, GBP4, GNLY, GZMA, GZMB, HERC5, HERC6, IFI27, IFI44, IFI44L, IFI6, IFIT1, IFIT2, IFIT3, IFIT5, IFITM3, ISG15, ISG20, KIAA1549L, LGR5, LY6D, MAGIX, MASP1, MCHR1, MX1, MX2, NUPR1, OAS2, PGLYRP1, PRSS2, PTPRO, PTPRQ, RIGI, RNASE6, RSAD2, RTP4, SLC67A1, UBA7, XAF1, ZBP1, ZNFX1

Column: pone.0319575.s001.xlsx-PGT-Gene_symbol
Genes (1286): A2ML1, AADAC, ABCA10, ABCA12, ABCA13, ABCA6, ABCB11, ABCC6, ABCC8, ABHD1, ABRA, ACBD7, ACER1, ACKR2, ACP2, ACSL6, ACSM2B, ACTA1, ACTC1, ACTG2, ACTN2, ACTN3, ACVRL1, ADAM23, ADAM32, ADAMTS19, ADAMTS2, ADAMTS4, ADAMTS8, ADAMTS9, ADAMTSL5, ADAR, ADCY1, ADCY8, ADGRE1, ADGRF1, ADGRG2, ADGRG3, ADIRF, ADRA1B, ADRB3, AEBP1, AFF2, AGBL2, AGBL3, AGMAT, AGTR1, AHNAK2, AHSG, AICDA, AIF1, AK5, AKAP6, ALDH1A2, ALOX12B, ALOX15, ALOX15B, ALOXE3, ALPK1, AMPD3, AMTN, ANGPTL2, ANKRD1, ANKRD33, ANKRD34B, ANKRD35, ANKRD37, ANKRD45, ANKRD53, ANKRD65, ANKUB1, ANO5, ANPEP, ANXA1, ANXA13, ANXA8L1, AOAH, APOBEC1, APOH, AQP3, AQP9, ARAF, ARG1, ARHGAP33, ARMH4, ARRDC4, ART3, ART4, ASB18, ASB5, ASCL4, ASIC3, ASL, ASPHD2, ASPRV1, ASTN2, ATCAY, ATG9B, ATP12A, ATP1B4, ATP2A1, ATP6V0A4, ATP6V1B1, ATP6V1C2, ATP8B4, ATXN3, AVP, AVPR2, AXL, B3GAT2, B3GNT6, B3GNT7, BARX1, BATF2, BBOX1, BCAS1, BCL2L12, BCL2L15, BCL7A, BDNF, BEAN1, BEST1, BEST2, BEX2, BEX5, BGN, BHLHA15, BHLHE22, BICC1, BMP1, BPI, BPIFB3, BPIFB4, BST1, C1QL3, C1QL4, C1R, C1RL, C2, C3AR1, C4A, C6, C9, CA13, CA4, CACNA1F, CACNG6, CALHM6, CALML5, CALN1, CAMK2B, CAP2, CAPN13, CAPN3, CAPN8, CAPS, CARD14, CASP14, CASP4, CASQ1, CASQ2, CASR, CATSPER4, CAVIN4, CBLN2, CBLN3, CCDC170, CCDC178, CCDC190, CCDC196, CCDC78, CCL1, CCL11, CCL2, CCL20, CCL4, CCL5, CCL8, CCR1, CCR10, CCR2, CCR3, CCR5, CCR8, CD14, CD163, CD163L1, CD1B, CD207, CD226, CD24, CD248, CD274, CD300H, CD36, CD38, CD5L, CD8A, CD8B, CD96, CDH10, CDH20, CDH22, CDH4, CDHR2, CDKL3, CDKN2B, CEACAM16, CEBPB, CEBPE, CELF4, CEP126, CERS3, CFAP100, CFAP141, CFAP20DC, CFAP43, CFAP54, CFAP70, CFAP73, CFAP77, CFAP95, CFH, CFP, CGAS, CHAT, CHI3L1, CHI3L2, CHIA, CHP2, CHRDL2, CHRNA1, CHRNG, CHST12, CHST6, CIMAP1B, CIMIP2A, CIMIP4, CKAP4, CKM, CKMT2, CLDN17, CLDN19, CLDN2, CLDN8, CLEC10A, CLEC12A, CLEC1A, CLEC2L, CLEC4E, CLEC4F, CLEC6A, CLEC9A, CLIC3, CLSTN2, CLSTN3, CMKLR1, CMPK2, CMTR2, CNDP1, CNFN, CNGA3, CNTN1, CNTNAP4, COBL, COL1A1, COL23A1, COL4A3, COL4A4, COL4A5, COL4A6, COL5A2, COL6A3, COL6A5, COL9A2, COX6A2, COX7A1, CPA6, CPAMD8, CPNE5, CRB2, CRCT1, CREG1, CREG2, CRELD2, CRYBB2, CSDC2, CSF2, CSF3, CSN1S1, CSRP3, CSTA, CTRC, CTSB, CTSL, CTSS, CTXN3, CUX2, CX3CR1, CXCL10, CXCL11, CXCL12, CXCR3, CXCR6, CYP26A1, CYP2B6, CYP2C18, CYP2E1, CYP46A1, CYP4F2, CYRIA, CYSRT1, DBH, DCDC2B, DCSTAMP, DCXR, DDC, DDOST, DEFB4A, DEGS2, DEUP1, DGKI, DHRS7C, DHRS9, DHX58, DIO2, DIRAS2, DIRAS3, DLG2, DLGAP1, DLX5, DLX6, DMKN, DNAH10, DNAH5, DNAI3, DNAJB11, DNAJC3, DNMT3L, DNTT, DOK2, DPEP2, DPEP3, DPYSL5, DRAM1, DRAXIN, DRC1, DRC3, DRD2, DRD4, DSC2, DSC3, DSCAM, DSG1, DSG3, DSP, DTX3L, DUOXA1, DUSP26, DUSP5, DUSP9, DYNLT4, DYSF, ECEL1, ECRG4, EDA2R, EDAR, EDIL3, EDN2, EDN3, EDNRB, EEF1A2, EFCAB10, EFCAB12, EFCAB6, EFCAB9, EFHC1, EFNA3, EGR4, EID2, EIF2AK2, ELFN2, ELL2, ELL3, ELMO2, ELOVL7, EMILIN1, EMILIN2, EMILIN3, EML5, ENG, ENKUR, EPHA1, EPHA3, EPHA5, EPHX4, EPS8L1, EPSTI1, ERC2, ERFE, ERICH4, ERICH6, ERN1, ESM1, ESYT3, ETV3L, EVPL, EXTL2, F2RL3, FABP6, FABP7, FAIM, FAM111B, FAM167A, FAM209A, FAM216B, FAM229B, FANK1, FAT3, FBLL1, FBLN1, FBXO39, FBXO43, FCAR, FCER1G, FCGR1A, FCGR3A, FCN1, FCRL3, FGB, FGF10, FGF2, FGF21, FGF23, FGF7, FGFBP1, FGFR3, FHAD1, FKBP11, FKBP14, FKBP7, FMO1, FMOD, FNDC4, FNDC5, FOLR3, FOSL1, FOXE1, FOXN1, FOXN4, FOXQ1, FOXS1, FRAS1, FRMD4B, FRZB, FSIP1, FUT1, FXYD4, GAB2, GABRA2, GAL3ST1, GALNT13, GALNT14, GALNT8, GAP43, GARIN1B, GARIN4, GATA6, GBP2, GBP4, GBP5, GDA, GDF10, GDF15, GGN, GHSR, GIPR, GJB5, GJB6, GKN2, GLRB, GLT6D1, GMPPB, GNAT3, GNG13, GNG5B, GNLY, GP2, GPA33, GPBAR1, GPC3, GPC6, GPR146, GPR176, GPR31, GPR37L1, GPR65, GPRC5A, GREB1, GRIA4, GRID2, GRIK3, GRIN2A, GRIN2B, GRIP1, GRM4, GRM8, GSC2, GSDMA, GSTA1, GSTA2, GSTA3, GSTM1, GSTT2, GUCY2D, GZMA, GZMB, GZMK, H1-2, H2AC19, H2AC6, H2BC11, H2BC12, H2BC13, H2BC14, H2BC15, H2BC4, H2BC5, H4C11, H4C14, H4C2, HAND2, HAS1, HAS2, HCN1, HCN4, HCRT, HEPHL1, HERC5, HERC6, HES4, HES7, HHLA2, HK3, HMGB3, HMOX1, HNF4A, HOATZ, HORMAD1, HOXA3, HOXB8, HOXB9, HP, HPCA, HPD, HPGDS, HR, HSD17B2, HSP90B1, HSPA6, HSPB3, HSPB7, HTR1D, HTR2A, HTR2B, HTR7, ICAM4, IDO1, IDO2, IFI27, IFI35, IFI44L, IFI6, IFIH1, IFIT1, IFIT2, IFIT3, IFIT5, IFITM1, IFITM3, IFNG, IFNL3, IGDCC3, IGF2BP1, IGFBP4, IGFBP5, IGSF6, IHH, IL12B, IL12RB2, IL17A, IL17RE, IL18BP, IL18R1, IL18RAP, IL1A, IL1RAPL2, IL1RN, IL21, IL22RA2, IL24, IL26, IL27, IL3, IL31RA, IL33R, IL36A, IL36B, IL36G, IL36R, IL36RN, IL3RA, IL6, INSL6, INSM1, IP6K3, IQCH, IQSEC3, IRF7, ISG15, ISG20, ISL2, IVL, IZUMO1, JCHAIN, KANK4, KBTBD12, KCNA4, KCNB1, KCNE1, KCNF1, KCNH1, KCNJ1, KCNJ6, KCNK1, KCNK10, KCNK3, KCNK7, KCNK9, KCNMB1, KCNMB3, KCNQ3, KCNT2, KCTD19, KHDC3L, KIAA1549, KIAA1755, KIAA2012, KIF21A, KIF5C, KIR2DL5A, KIR3DS1, KIT, KLC3, KLHL13, KLHL33, KLHL41, KLK10, KLK12, KLK13, KLK8, KLK9, KLRB1, KLRC1, KLRC2, KLRD1, KLRF1, KLRF2, KMO, KRT12, KRT15, KRT3, KRT33A, KRT35, KRT4, KRT6A, KRT73, KRT77, KRT78, KRT79, KRT80, KRTAP12-2, KRTDAP, KSR2, LAMB3, LAP3, LBP, LDB3, LDLRAD1, LEAP2, LGALS3BP, LGALS9, LGI1, LGR5, LHB, LHX1, LHX2, LIPG, LIPI, LIPK, LIPN, LIX1, LMOD1, LMOD3, LORICRIN, LOXHD1, LOXL2, LRFN1, LRG1, LRIT3, LRP1, LRP2, LRRC15, LRRC38, LRRC39, LRRC71, LRRN1, LSAMP, LY6E, LY6G6C, LYPD3, LYPD5, LYZL1, M1AP, MAB21L4, MAL, MANEAL, MANF, MAOB, MAPK15, MARCHF10, MARCO, MASP1, MATCAP2, MB, MB21D2, MBOAT2, MCEMP1, MCHR1, MEFV, MEIG1, MERTK, METRN, METRNL, METTL24, MFAP3L, MGAT2, MINAR1, MLF1, MLIP, MMP1, MMP13, MMP19, MMP2, MMP20, MMP25, MMP3, MMP7, MOCOS, MPEG1, MRGPRX2, MSGN1, MSR1, MT1A, MT2A, MT3, MTUS2, MUC15, MX1, MX2, MYADML2, MYBL1, MYBPC1, MYBPH, MYDGF, MYF6, MYH1, MYH13, MYH2, MYH3, MYH4, MYH7, MYH8, MYL1, MYL11, MYL2, MYL3, MYO18B, MYOG, MYOM2, MYOT, MYOZ2, MYOZ3, MYPN, MYRFL, MZB1, NAIP, NAMPT, NCCRP1, NCKAP5, NCR1, NDNF, NEB, NEBL, NEFL, NEGR1, NEIL1, NEK11, NEU4, NEUROD4, NFATC4, NFE2, NGB, NGEF, NID2, NKAIN1, NKX2-3, NKX3-1, NLRC4, NLRP12, NLRP3, NLRP5, NME8, NMI, NMRK2, NMU, NOS2, NPAS4, NPHS1, NPNT, NPPB, NPPC, NR1I3, NRAP, NRG1, NRK, NRN1L, NRP1, NT5C3A, NUPR1, NXPE2, NXPH1, NXPH2, NYAP2, OAS2, OASL, OC90, OCSTAMP, OLFM3, OLFML2B, OLFML3, OLR1, OPCML, OPTC, OPTN, OR51E1, ORAI2, OSCAR, OSM, OSTN, OTOR, OTP, OVCH1, OVOL2, P2RY1, P2RY6, PADI1, PAQR9, PARM1, PARP10, PARP12, PARP14, PARP3, PARP9, PAX1, PAX6, PCDH19, PCDHA13, PCNX2, PDCD1LG2, PDE1A, PDE6A, PDE6C, PDIA4, PERM1, PFKFB1, PGA5, PGAM2, PGLYRP2, PGLYRP3, PHEX, PHGR1, PILRA, PITPNM3, PITX1, PITX2, PIWIL3, PKHD1, PKLR, PKP1, PKP3, PLA2G5, PLAC9, PLEKHA4, PLEKHG4, PLIN2, PLSCR2, PML, PNCK, PNLIPRP3, PNMA8A, PNOC, PNPLA1, PNPT1, POF1B, PON3, POPDC2, POU3F1, POU4F1, PPA1, PPARG, PPL, PPP1R14C, PPP1R27, PPP1R3A, PPP2R2C, PPY, PRAME, PRF1, PRG4, PRND, PROCR, PRODH, PROK2, PROKR2, PROM2, PRR32, PRSS12, PRSS2, PRSS27, PRSS48, PRSS54, PSAP, PSMF1, PSORS1C2, PSPN, PTCRA, PTGDR, PTGER1, PTGFR, PTGS2, PTH2R, PTPRH, PTPRO, PTPRQ, PVR, RAB36, RAB38, RAB40B, RADX, RAP1GAP2, RAPGEF5, RAPGEFL1, RASAL1, RASSF4, RBFOX1, RBM24, RBM3, RBP2, RBP7, RCN3, REC8, REN, RFLNB, RFX6, RGS13, RGS2, RGS8, RHO, RIGI, RIMBP2, RIMS2, RIPK3, RIPK4, RNASE1, RNASE6, RNF19B, RNF222, RNF223, ROR2, ROS1, RPTN, RRBP1, RSAD2, RSPH14, RSPH9, RSPO2, RSPO3, RTN4R, RTP4, RYR3, S100A12, S100G, SAA2, SACK1A, SACK1C, SALL4, SAMD3, SAMD9, SBSN, SCARF1, SCEL, SCGB1C1, SCGB3A2, SCN1A, SCN2A, SCN3B, SCN4A, SCN4B, SCN5A, SDC3, SDF2L1, SDK2, SDR16C5, SDS, SDSL, SEC14L5, SEC24D, SELENOM, SELL, SELP, SEPTIN14, SERPINA5, SERPINB10, SERPINB12, SERPINB13, SERPINB4, SERPINB7, SERPINB9, SERPINF1, SERPING1, SERTAD1, SEZ6L2, SFRP4, SGCG, SH2D1B, SH2D4B, SHC3, SHH, SHISA5, SIGLEC1, SIGLEC10, SIM1, SLAMF7, SLAMF8, SLC10A2, SLC11A1, SLC13A1, SLC13A3, SLC13A5, SLC16A4, SLC16A5, SLC18A3, SLC19A3, SLC24A1, SLC25A48, SLC26A8, SLC27A2, SLC2A12, SLC2A5, SLC2A9, SLC34A2, SLC35F1, SLC35F3, SLC35G2, SLC36A3, SLC38A3, SLC39A12, SLC39A14, SLC44A5, SLC46A2, SLC4A10, SLC4A11, SLC5A8, SLC6A2, SLC7A9, SLC8A3, SLC9A2, SLC9B1, SLC9B2, SLCO1A2, SLPI, SLURP1, SMOC1, SMPD3, SMTNL1, SMYD1, SNAI1, SNAP25, SNED1, SOCS3, SP7, SPA17, SPATA1, SPATA17, SPATA6L, SPINK5, SPINK7, SPOCK1, SPON1, SPRED3, SRCIN1, SRSF12, SSTR1, SSTR3, ST8SIA1, ST8SIA2, STAB1, STAC, STAT1, STAT2, STK38L, STPG2, STPG4, SULF1, SULT1E1, SULT2B1, SUSD2, SUSD5, SVOP, SVOPL, SYN1, SYNDIG1, SYNPO2L, SYT13, SYTL3, TAAR1, TAC3, TAGLN, TAS1R2, TASL, TBATA, TBX18, TBX21, TCHHL1, TCN1, TDRD1, TDRD7, TDRD9, TENM1, TENM2, TENT5A, TENT5C, TEX36, TFAP2B, TFAP2E, TFCP2L1, TFEC, TFPI, TGFB3, TGFBI, THBS1, THBS2, THBS3, THEM5, TIFA, TIFAB, TIMP2, TINAGL1, TKTL1, TLCD4, TLDC2, TLR2, TLR5, TLX2, TM4SF19, TM6SF2, TMC5, TMED3, TMEM100, TMEM140, TMEM150B, TMEM190, TMEM268, TMEM45B, TMEM74B, TMEM86B, TMIE, TMIGD1, TMPRSS11D, TMPRSS11E, TMPRSS13, TMPRSS2, TMPRSS4, TMPRSS6, TNC, TNFRSF12A, TNFRSF17, TNFSF10, TNFSF13, TNFSF13B, TNNC1, TNNC2, TNNI1, TNNT1, TNNT3, TNP2, TNR, TNS4, TOPAZ1, TPBG, TPH1, TPO, TPRG1, TRAM1L1, TRAM2, TRARG1, TREM1, TREML1, TREX1, TRHDE, TRIM14, TRIM25, TRIM29, TRIM54, TRIM63, TRIM9, TRMT9B, TRPA1, TRPM5, TSHR, TSPAN19, TSPEAR, TTC16, TTC21A, TUBB1, UBA7, UBE2L6, UBE2QL1, UBE2U, UGT1A6, UMOD, UNC45B, UNC5D, USP18, VCAN, VEGFD, VGLL2, VNN1, VSIG4, VSIG8, VSIR, VSTM1, VSTM2B, VTN, VWA3A, VWA3B, VWA7, WDR49, WDR72, WFDC1, WFDC5, WFIKKN2, WIF1, WNT3, WNT7B, XAF1, XBP1, XCL1, XDH, XIRP2, XPNPEP2, ZAN, ZAR1, ZBP1, ZCCHC2, ZFYVE28, ZGLP1, ZIC2, ZMAT4, ZMYND12, ZNF114, ZNF385B, ZNF713, ZNFX1, ZSCAN10

Column: pone.0319575.s001.xlsx-LH-Gene_symbol
Genes (230): A2ML1, ABCC8, ABHD1, ACP5, ADA, ADAM12, ADAMTS12, ADAMTS17, ADAMTS9, ADAR, ADGRG2, ADRB3, AKAP4, ALDH1A2, ANGPTL1, ANKRD1, ARHGAP15, ART3, ATP8B4, B3GNT3, BATF2, BCAN, BCL2A1, BCL2L15, BGLAP, BPI, C2, C3AR1, C6, CACNA1F, CACNA1G, CADM3, CALHM6, CCDC194, CCDC80, CCL1, CCL8, CD274, CD300LB, CD300LG, CDH10, CDH16, CDH7, CGAS, CHAC1, CLEC10A, CLEC12A, CLEC2B, CLEC4A, CLEC4F, CLEC6A, CMPK2, CNR1, COL12A1, COL1A1, COL1A2, COL8A2, COLEC11, CPE, CPQ, CPZ, CTHRC1, CTLA4, CX3CR1, CXCL10, CYP1A1, CYSLTR1, DHX58, DOK5, DPEP1, DTX3L, EGFLAM, EIF2AK2, EMILIN3, ENO3, EPSTI1, F5, FAP, FBLN7, FBN2, FCRL1, FCRL5, FJX1, FNDC1, FOS, FOSB, FOXS1, FRAS1, FSTL3, GALNT15, GGCT, GLDC, GLI1, GPR65, GSTP1, GUCY2C, GZMA, GZMB, H1-2, HAPLN1, HEPACAM, HERC5, HERC6, HMGB3, HR, HSH2D, IFI27, IFI30, IFI44, IFI44L, IFI6, IFIH1, IFIT1, IFIT2, IFIT3, IFIT5, IFITM3, IL18BP, IRF7, IRF9, ISG15, ISG20, KCTD19, KIF5C, KLK10, KMO, KRT24, LEKR1, LGALS9, LGI2, LHFPL3, LRRC4C, LRRN1, LSAMP, LY6E, MANSC4, MATN2, MED12L, MGAM, MICAL2, MMP16, MMP25, MPPED2, MT-CYB, MX1, MX2, MXRA5, NAALAD2, NAIP, NEB, NELL2, NLRC4, NOTUM, NOX5, NPTX1, NR4A1, NUPR1, NXPE2, OAS2, OLFML2B, ORAI2, PAMR1, PAPPA2, PARP10, PARP12, PARP14, PARP9, PDCD1LG2, PIMREG, PLA2G5, PLA2G7, PLPPR3, PML, PNPT1, PRG4, PRSS35, PSMB10, PTPRO, PTX3, REP15, RIGI, RIMS1, RNASE6, RNF213, RSAD2, RSPH14, RTP4, SAMD9, SCN2A, SDSL, SIGLEC1, SLC13A3, SLC13A5, SLC46A2, SLC67A1, SLCO4A1, SNX10, SOSTDC1, SOX8, SP110, SPIC, SSUH2, ST6GAL2, STAP1, SUSD4, TDRD9, TEX12, TFEC, THBS1, TIFA, TIMD4, TLE6, TMEM132C, TMEM156, TMEM178A, TNFRSF11B, TNFSF13B, TNIP3, TRANK1, TREX1, UBA7, UBE2QL1, UPK1B, USP18, VIPR1, WNT11, XAF1, ZBP1, ZNF185, ZNFX1

Column: pone.0319575.s001.xlsx-LL-gene_name
Genes (47): ADAMTS12, ADAR, CLEC4F, CMPK2, CNR1, DHX58, DTX3L, EIF2AK2, EPSTI1, FOXS1, GBP4, GSTA3, GZMB, HERC6, IFI27, IFI44, IFI44L, IFI6, IFIH1, IFIT1, IFIT5, IFITM1, IFITM3, IRF7, ISG15, MMP16, MX1, MX2, NOX5, OAS2, PARP10, PARP14, PI15, PML, PNPT1, PRSS2, RIGI, RSAD2, RTP4, SIGLEC1, ST6GAL2, TRANK1, UBA7, USP18, XAF1, ZBP1, ZNFX1

Column: pone.0319575.s003.xlsx-Supplementary_Table_S3-node1; pone.0319575.s003.xlsx-Supplementary_Table_S3-node2
Genes (28): CMPK2, DHX58, EIF2AK2, EPSTI1, GBP4, GZMB, HERC5, HERC6, IFI27, IFI44, IFI44L, IFI6, IFIT1, IFIT5, IFITM3, ISG15, MX1, MX2, OAS2, PARP9, RIGI, RSAD2, RTP4, UBA7, USP18, XAF1, ZBP1, ZNFX1

Column: pone.0319575.s020.xlsx-Sheet1-Unnamed_1
Genes (796): AARS1, ABCA10, ABCD3, ABHD1, ABHD4, ACOT4, ACP2, ACP6, ACSL5, ACSL6, ACSS1, ACSS3, ACVRL1, ADAM23, ADAMTS3, ADAMTSL4, ADAP2, ADAR, ADGRE5, ADIPOR2, ADPGK, ADRB3, AFAP1, AGO1, AGO4, AGPAT3, AGTPBP1, AHR, AIDA, AIF1, AKAP1, ALDH3A2, ALG2, ALG3, ALOX5, ALPK1, ANK3, ANKRD23, ANKRD39, ANTXR2, ANXA6, AP4M1, APOE, APPL1, ARF3, ARF4, ARHGAP31, ARHGEF12, ARHGEF28, ARL2BP, ARRDC4, ART3, ASIC1, ASIC3, ASL, ASTN2, ATF6, ATN1, ATOSA, ATP10B, ATP2A1, ATP8B4, ATRNL1, ATXN3, AXL, AZI2, B2M, BACH1, BAG3, BATF2, BBS1, BBS12, BCAR3, BCAS4, BCL2L12, BCL6, BCL9, BEX2, BHLHA15, BICC1, BLZF1, BNIP1, BNIP3L, BPNT1, BRD3, C1R, C1RL, C2, C3AR1, C4A, CA5B, CABIN1, CADM4, CALCOCO1, CALCOCO2, CALCRL, CALHM6, CALR, CALU, CAPN1, CASP3, CASP4, CASP6, CASP8, CBX8, CC2D2A, CCDC17, CCDC92, CCL8, CCND2, CCNE1, CCNI, CCR1, CD14, CD163, CD27, CD274, CD300H, CDC42EP3, CEBPB, CELSR1, CEP131, CEP164, CETN2, CETN3, CFAP119, CFAP298, CFP, CFTR, CGN, CHI3L1, CHMP5, CHST12, CHST2, CHST7, CIB1, CIBAR1, CLDND1, CLEC10A, CLEC1A, CLEC2B, CLEC4F, CLIC4, CLIP3, CLPB, CMPK2, CMTR1, CMTR2, CNDP2, CNTNAP3, COL26A1, COQ10A, COX7A1, CPAMD8, CPLANE2, CPNE7, CPOX, CPT1B, CREG1, CSAD, CSDC2, CSPP1, CSTPP1, CTSB, CTSL, CTSS, CTTNBP2NL, CTXN3, CUL7, CXADR, CXXC5, CYP26B1, CYRIA, CYTH3, CYTH4, D2HGDH, DACT1, DAGLB, DAPK2, DAXX, DCBLD1, DCLRE1B, DDIT3, DDR1, DERL1, DERL2, DESI1, DGKQ, DHRS4, DHX40, DHX58, DNAJB4, DNAJC1, DNAL4, DNASE1L1, DOK2, DOP1B, DPAGT1, DPCD, DPEP2, DRAM1, DRC4, DSE, DTX3, DTX3L, DYNC2I2, DYNC2LI1, DYNLT3, DYRK1B, DYSF, DZIP1, EDEM2, EEPD1, EFCAB7, EFNA2, EGLN2, EHD4, EIF2AK2, ELL2, ELMO2, EMID1, EMILIN1, EMILIN2, EMP3, ENKD1, ENO3, ENTPD1, ENTREP1, EPHB1, EPHX1, EPSTI1, ERGIC2, ERMP1, ERP44, ETS2, EVI2A, EVI5L, EYA2, EYA4, FAAH, FAM111B, FAM216A, FBXO10, FBXO44, FCER1G, FCGR1A, FCGR3A, FCN1, FERMT1, FGF1, FGF10, FGF13, FGF2, FGF7, FGFR2, FHDC1, FILIP1L, FKBP11, FKBP15, FMO5, FMOD, FNDC4, FOSL2, FOXP4, FOXS1, FRMD4A, FRMD4B, FRMPD1, FTL, FUNDC1, FUT4, FZD3, GAB1, GAB2, GABBR1, GBA1, GDAP2, GFRA4, GHSR, GK, GNA15, GNB4, GNPAT, GNS, GOLT1B, GP2, GPR31, GPR65, GRN, GZMB, H3-3A, H3-3B, HABP4, HACD2, HAS2, HCN2, HDAC10, HDAC11, HEPACAM2, HEPH, HERC5, HERC6, HES4, HESX1, HGSNAT, HK3, HMGN1, HMOX1, HYOU1, IFI35, IFI44, IFI44L, IFI6, IFIH1, IFIT1, IFIT2, IFIT3, IFIT5, IFT122, IFT140, IFT172, IFT38, IFT74, IL10RA, IL12RB2, IL13RA1, IL15RA, IL17RE, IL3RA, IMPDH1, INPPL1, INSR, INVS, IPPK, IQANK1, IRAK1BP1, IRF3, IRF7, IRF9, IRS2, ISG15, ISG20, ITGA9, ITGB7, ITGB8, ITSN1, KANSL1L, KAT2A, KCNJ2, KCNK1, KCNN1, KDR, KIAA1549, KIAA1755, KIF3B, KIF5C, KIRREL1, KIZ, KLHL13, LAMA4, LAMB3, LAMC1, LAMP1, LAMTOR2, LAP3, LASP1, LGALS3BP, LGALS4, LGALS9, LGR5, LMAN2, LMO2, LRIG3, LTA, LTBR, LY6E, LY6G5B, LYSMD2, LZTFL1, LZTS3, MACROH2A2, MAD2L2, MAFB, MAGEF1, MAGI3, MAML3, MAN1B1, MAP10, MAP2K1, MAPK6, MAPK8IP3, MAPKAPK3, MAPRE3, MARCHF8, MARCHF9, MARCKS, MASP1, MAST2, MB21D2, MBD4, MBOAT1, MBOAT2, MCU, MERTK, MESD, METRNL, MFSD6, MGAT1, MGAT2, MGRN1, MICALL2, MIMS2, MISP3, MITD1, MITF, MKNK1, MKNK2, MMP19, MMP25, MMUT, MOB3B, MOCOS, MOCS1, MOGS, MPEG1, MPP2, MRC1, MSLN, MTA1, MTA3, MTERF2, MUSK, MVP, MX1, MX2, MXD4, MYBPH, MYDGF, MYO1E, MYO5B, MYO6, NAIP, NAV2, NBDY, NCKAP5, NCLN, NEBL, NECTIN2, NEK4, NEU1, NFXL1, NGLY1, NINJ1, NLRC4, NLRP3, NME7, NMI, NMUR1, NOD1, NOXA1, NPHP1, NPHS1, NPNT, NRG4, NRP1, NT5M, NUDT13, OAS2, OLR1, OPTN, ORAI2, OS9, OSBPL3, OSTC, OTUD1, P2RY6, PACS2, PARM1, PARP1, PARP10, PARP12, PARP14, PARP3, PARP9, PCDHA13, PDCD1LG2, PDGFRB, PDIA3, PDZD4, PDZRN3, PEA15, PEAK3, PEX1, PFKFB2, PFKFB4, PFKL, PHETA2, PHF10, PHLPP1, PICALM, PIEZO1, PIK3CB, PIK3R5, PILRA, PIP5K1B, PKN3, PKP2, PLA2G4A, PLA2G4B, PLAUR, PLBD1, PLBD2, PLEKHA4, PLEKHD1, PLEKHG1, PLEKHH1, PLIN2, PLLP, PLOD3, PLPBP, PLPP3, PLPPR1, PLPPR3, PLXNB1, PLXNB2, PML, PNPT1, POLD4, POSTN, PPP1R16A, PPP2R5A, PPT2, PRAG1, PREB, PRKCZ, PROCR, PRR15, PRR36, PRRG4, PSAP, PSD, PSMA2, PSMB10, PSME1, PSME2, PSMF1, PTGR2, PTPN3, PTPRE, PTPRJ, PTPRO, PXYLP1, PYGB, RAB11FIP1, RAB11FIP3, RAB12, RAB1A, RAB20, RAB3IL1, RAB8A, RABL2B, RABL3, RALGPS1, RAMP1, RAP1GAP2, RASAL1, RASSF1, RASSF4, RASSF9, RCC2, RDH5, REC8, RER1, RGL1, RGL2, RGS20, RGS4, RHPN1, RIDA, RIGI, RIPK1, RIPK3, RNASE1, RNF19B, RNF213, RNF6, RNFT2, ROR2, RPGRIP1L, RPN1, RPS6KA2, RRBP1, RSAD2, RSPH10B, RTP4, SALL2, SAMD11, SAMD9, SAR1A, SARS1, SASH1, SCARF1, SCN4B, SDC3, SDK2, SEC23A, SEC61A1, SELENOS, SEPTIN8, SERPINB9, SERPING1, SERTAD1, SESN2, SETMAR, SH2D1B, SH3BGRL2, SH3BP2, SH3BP5, SH3PXD2B, SHFL, SHISA3, SHLD1, SIGLEC1, SIPA1L2, SIPA1L3, SIRPA, SKAP2, SLAMF7, SLAMF8, SLC10A7, SLC12A4, SLC13A5, SLC25A26, SLC2A9, SLC30A1, SLC30A7, SLC34A2, SLC35B1, SLC38A5, SLC39A14, SLC39A5, SLC46A2, SLC5A8, SLC7A7, SLC7A8, SMAD2, SMAGP, SMIM3, SMOC1, SMOX, SNAI1, SND1, SOBP, SOWAHB, SOX8, SPCS2, SPG21, SPIB, SPIRE2, SPSB1, SPTY2D1, SRCIN1, SRD5A3, SRGAP3, SRM, SRP14, SRP68, SRPRA, SRPRB, SSBP2, SSR3, ST3GAL4, ST6GALNAC4, STARD13, STAT1, STAT2, STK38L, STMN1, STMP1, STT3A, SUB1, SUSD4, SYN1, SYTL3, TAAR1, TANC2, TAP1, TAPBPL, TARS1, TATDN1, TBC1D2, TBXAS1, TCAIM, TCTN1, TDRD10, TDRD7, TEF, TEKTIP1, TENM1, TENM2, TENT5A, TGFBI, THBS1, TICAM2, TIFA, TIMP2, TIPE1, TLN2, TLR2, TLR4, TLR7, TM4SF1, TM6SF2, TM7SF2, TM9SF3, TMBIM4, TMC5, TMCO1, TMED1, TMED7, TMED9, TMEM107, TMEM117, TMEM120A, TMEM140, TMEM150B, TMEM164, TMEM165, TMEM208, TMEM214, TMEM266, TMEM268, TMEM39A, TMEM63A, TMLHE, TMTC4, TNFAIP1, TNFRSF1A, TNFRSF1B, TNFSF10, TNFSF13B, TNK1, TOR2A, TPST2, TRAFD1, TRAM2, TRANK1, TRAPPC1, TREML2, TREX1, TRIB1, TRIM14, TRIM16, TRIM21, TRIM25, TSC2, TSNARE1, TSPYL4, TTC6, TTC8, TUBA1A, TULP3, TXNDC11, TXNL4B, UBA7, UBE2J1, UBE2L6, UGP2, UGT2A1, UQCC1, USP18, UST, VARS1, VMP1, VNN1, VPS37B, VSIR, WDR19, WDR35, WDR47, WLS, WNT7B, XAF1, YARS1, YIPF5, YRDC, ZBP1, ZBTB42, ZBTB5, ZCCHC14, ZDHHC3, ZNF395, ZNF653, ZNF70, ZNFX1, ZSWIM9
